Paper: PMC4121354
Gene lists read by software from the paper's tables and supplementary files (Rummagene). Names were converted to human gene symbols, whatever the organism studied; row order is not kept.

Column: ijmm-34-03-0695.pdf-0-Gene_name
Genes (8): HLA-DMA, HLA-DPB1, HLA-DRA, JAG1, NOTCH2, NOTCH3, TLR3, TLR4
